Paper: PMC9648795
Source: Rummagene, which extracts columns of genes from supplementary tables. Genes are given as human symbols even where the study used another organism, and not in the table's order.

Column: aging-14-204350-s002.docx-0-Query
Caption: genes that were correlated most clearly with ZNF320 were extracted for enrichment analysis. Moreover, **Supplementary Table 1**
Genes (190): ABCC10, ACOT11, ACTL6A, ASNS, BCORL1, BTBD3, C18orf54, C1orf116, C3orf52, CDK16, CIMAP3, CKAP5, CLSTN1, CNOT11, CNOT6, COMMD2, CSNK2A1, DLX4, DNMT3B, DVL3, ECT2, ENPP5, EPCAM, EVC2, FAM222B, FBLIM1, FRAS1, GTF3C2, H2AC25, IFT52, ILDR1, JRKL, KIF12, KIF3C, MAPK13, MAPRE1, MARK2, MPP2, MTMR2, NAP1L3, NCBP2, NCK2, NFYA, NREP, PCLO, PDCL, PIMREG, PKM, PLAGL2, PLEKHB1, PLEKHG4, PLPP2, PNMA1, PPT1, PRAME, PRIM2, PRKCD, PRKCI, PRSS16, PTBP3, RALGAPB, RCAN3, RCC2, RTKN2, RYK, SAPCD2, SERPINH1, SH3PXD2B, SLC25A24, SOX4, SPDL1, SPIN1, STX3, STX6, TET1, TMED3, TMEM87B, TRAM1L1, TRDMT1, TRIM59, VPS37C, WNK2, XXYLT1, YEATS2, ZBTB12, ZC2HC1A, ZDHHC13, ZFP28, ZFP30, ZFP82, ZIK1, ZNF100, ZNF107, ZNF124, ZNF135, ZNF14, ZNF141, ZNF160, ZNF208, ZNF211, ZNF229, ZNF233, ZNF239, ZNF253, ZNF256, ZNF257, ZNF273, ZNF28, ZNF283, ZNF285, ZNF287, ZNF300, ZNF320, ZNF329, ZNF331, ZNF347, ZNF354A, ZNF354C, ZNF391, ZNF415, ZNF418, ZNF426, ZNF43, ZNF430, ZNF431, ZNF439, ZNF468, ZNF470, ZNF471, ZNF486, ZNF492, ZNF493, ZNF501, ZNF502, ZNF506, ZNF518B, ZNF519, ZNF525, ZNF528, ZNF530, ZNF549, ZNF550, ZNF559, ZNF568, ZNF578, ZNF585A, ZNF585B, ZNF600, ZNF606, ZNF607, ZNF610, ZNF611, ZNF614, ZNF626, ZNF649, ZNF665, ZNF667, ZNF675, ZNF676, ZNF681, ZNF682, ZNF695, ZNF70, ZNF701, ZNF708, ZNF71, ZNF711, ZNF714, ZNF727, ZNF737, ZNF738, ZNF761, ZNF765, ZNF772, ZNF773, ZNF793, ZNF808, ZNF813, ZNF816, ZNF829, ZNF83, ZNF835, ZNF845, ZNF85, ZNF875, ZNF879, ZNF880, ZNF93, ZNF98, ZSCAN18
